Paper: PMC8785432
Source: Rummagene, which extracts columns of genes from supplementary tables. Genes are given as human symbols even where the study used another organism, and not in the table's order.

Column: main.pdf-3-Sequence_2
Genes (6): RPS29, RPS25, RPS16, RPS26, RPS17, PSMD1

Column: mmc1.docx-0-Seq_Name
Caption: Multimedia component 1
Genes (19): RPS19, HTR1E, RPS13, RPS27, RPS16, FAU, RPS23, RPS28, RPS24, RPS29, RPS15, RPS5, RPS18, RPS25, PSMD1, RPS17, RPS21, RPS26, RPS20

Column: mmc1.docx-2-Seq_Name_1
Caption: Multimedia component 1
Genes (10): RPS16, RPS17, RPS23, RPS13, RPS18, RPS20, RPS24, RPS15, RPS21, RPS19

Column: mmc1.docx-2-Seq_Name_2
Caption: Multimedia component 1
Genes (7): RPS27, HTR1E, RPS25, FAU, RPS29, RPS28, RPS26

Column: mmc1.docx-3-Seq_Name_1
Caption: Multimedia component 1
Genes (7): RPS20, RPS16, RPS15, RPS13, RPS19, RPS18, RPS17

Column: mmc1.docx-3-Seq_Name_2
Caption: Multimedia component 1
Genes (9): RPS21, RPS27, RPS23, RPS28, FAU, RPS24, RPS25, RPS29, RPS26

Column: mmc1.docx-4-Seq_Name_1
Caption: Multimedia component 1
Genes (8): RPS16, RPS15, RPS17, RPS13, RPS20, RPS19, RPS21, RPS18

Column: mmc1.docx-4-Seq_Name_2
Caption: Multimedia component 1
Genes (9): RPS26, RPS23, FAU, RPS25, RPS24, RPS27, HTR1E, RPS29, RPS28

Column: mmc1.docx-5-Seq_Name
Caption: Multimedia component 1
Genes (13): RPS21, RPS25, RPS16, PSMD1, RPS20, RPS24, RPS18, RPS5, RPS23, RPS19, RPS13, RPS15, RPS17
